Source: Rummagene, which extracts columns of genes from supplementary tables. Genes are given as human symbols even where the study used another organism, and not in the table's order.

Genes (10): ACSL5 ADRB3 IL6 LEP LEPR MC3R PLIN1 PPARG UCP2 UCP3
Column: v1.xml-Table_1-Gene

Paper: PMC2703301
